Paper: PMC4261602
Gene lists read by software from the paper's tables and supplementary files (Rummagene). Names were converted to human gene symbols, whatever the organism studied; row order is not kept.

Column: v1.xml-Table_1-Consensus
Genes (50): MCM2 MCM4 MCM6 SMC2 DHFR RFC4 NASP PBK YWHAZ RFC5 DUT PDS5A KPNA2 CDKN1A CDK6 SET NES RFC2 MCM5 RFC3 MCM7 TK1 TYMS DTYMK FEN1 MSH2 RBM14 HAT1 RANGAP1 RRM2 RPA2 KPNB1 MSH6 RPA3 RFC1 PCNA PSME3 NCAPG MAD2L1 RECQL RRM1 XRCC6 XRCC5 MCM3 CDK4 CDKN2A RPA1 CDK2 NCAPD2 STMN1
